Paper: PMC13576539
Gene lists read by software from the paper's tables and supplementary files (Rummagene). Names were converted to human gene symbols, whatever the organism studied; row order is not kept.

Column: v1.xml-Table_2-Genesa
Genes (7): ESR2, ESR1, PRL, ACTB, DRD1, FSHR, PLOD1

Column: v1.xml-Table_3-Genesa
Genes (6): ESR1, DRD1, PRL, ESR2, PLOD1, FSHR
